Source: Rummagene, which extracts columns of genes from supplementary tables. Genes are given as human symbols even where the study used another organism, and not in the table's order.

Genes (26): ATP1B1, CADM1, CD74, DIP2B, DPYSL2, F11R, FGFR1, FLYWCH1, ITGB1, KIF13B, KRAS, MDK, MRPL13, NPTN, PARP8, PLCG2, RALGAPA1, RBPMS, ROCK1, SDC4, SLC3A2, SMAD4, THAP7, TNC, VAMP2, WRN
Column: ijms-26-03802.nxml-Table_1-Partner_Gene

Paper: PMC12028170
